Source: Rummagene, which extracts columns of genes from supplementary tables. Genes are given as human symbols even where the study used another organism, and not in the table's order.

Genes (51): ATP5F1D, SS18, PPP1R15A, ANKRD11, EXT1, RAB11B, UBE2D3, CHD4, PANX1, FOXF2, SRSF7, PLK2, LIMS1, RC3H2, NFKB2, MAP1LC3B, MFAP2, NAMPT, MED23, FKBP5, ZNF148, TNPO1, HSPA8, PRKAB1, PIN1, CREB1, UBN1, HSD17B10, DUSP8, FBN2, DNAJB6, RMC1, UTP3, GEMIN4, ITGAE, JUNB, CCNL1, SMAD4, PTX3, PRKCI, MED16, SPIN1, BTG1, ENPP1, UBE2H, JUND, SDC4, VARS1, SRRM2, IER2, SMARCB1
Column: 1471-2105-12-249-S6.XLS-Sheet1-Unnamed_3
Caption: ATM and p53. Those shorter lists contain together 51 unique genes (see Additional file **6**)  Additional file 6Interactions between the top most damage-activated genes (listed in an Excel file)  Click here for file

Genes (174): SMARCB1, MDM4, LAMP3, SOD2, KLF7, NOX3, PRKN, ATF3, BID, RBL1, MLH1, TNFRSF10B, FOS, BCAR3, MSH6, PDP1, UBP1, SLC17A5, CPN1, PCNA, PIAS2, PDE4B, MAN2B1, MAP2K3, RTEL1, GNAQ, KYNU, MAP3K5, CDC42EP3, NEDD9, DPYSL2, SFN, CALD1, IFNGR2, CAPN2, WWOX, DUSP5, FMOD, KIF25, CASP1, SLC38A1, HDAC9, SPAG9, IL1B, PDGFC, CHEK1, BCL2A1, FAS, PTPRM, CD80, PIK3CD, RABGGTA, IGFBP2, IGFBP3, GPX1, SLC4A10, SPTBN1, TP73, PLK3, VASP, PRDM1, CTSS, B4GALT1, KITLG, SCGB1D2, MMP2, PNRC1, DUSP22, CTNNA3, RGS16, PTEN, VSX1, PTPRE, GNAI1, BTG1, ADORA2B, MDM2, CR2, CYP4F3, TPO, PLAGL1, CASP6, PCCA, NFKBIL1, KCNB2, GSPT1, CCNG1, ADRB1, SLC2A5, H2AC6, PLK2, NMU, TIGAR, PIDD1, APAF1, TNFRSF10C, DEGS1, PMAIP1, PIM1, NCK2, GDF15, XPC, ARHGEF7, NR6A1, EIF2AK3, STAT1, STAG1, TGFA, VIM, NAB1, RAPGEF1, GPR132, DUSP1, PERP, CYB561D2, TRPM1, EEA1, ALAS1, SMPD2, ARHGAP5, PCDH7, BRCA1, FDXR, SLCO3A1, USP9X, IER2, PHLDA3, TP53I3, PRKAB1, OSBP, DUSP10, TRIM25, NID2, SCN5A, ERBB4, PTPRG, DKK1, ADARB1, CDKN1A, EPB41L2, DSC3, CTSD, DIAPH2, COL4A1, NDRG1, TP53AIP1, DKK3, LTBP1, CHD2, PTK2, CBLC, BTG2, HIVEP2, ICAM1, ITGAM, CHST12, IRAK3, CRIM1, ANXA4, NEO1, PSTPIP2, FGF2, SERPINE1, TNFAIP8, ETS2, PBX2, SEMA3B, SESN1, PTPRO, KCNMA1, FBXL4, E2F3, PPM1D, EDN2
Column: 1471-2105-12-249-S1.XLS-Sheet1-Unnamed_3
Caption: pathway topologies in the damaged and in the healthy cells. As presented in Figure **1**  Additional file 1Known target genes given as input to JODA (listed in an Excel file)  Click here for file

Paper: PMC3236061
